Paper: PMC11182220
Gene lists read by software from the paper's tables and supplementary files (Rummagene). Names were converted to human gene symbols, whatever the organism studied; row order is not kept.

Column: Table_1.xlsx-Sheet1-10
Genes (57): SAA2, COCH, ATOH7, DCLK1, CDKN2B, APOE, ENO4, TLR4, RERE, LMX1B, CARD10, PADI2, ABCA1, TP63, CALCRL, COL11A1, MFN1, SERPINE1, MMP9, SIX1, SIX6, B4GALT3, VAV3, CCN2, MFRP, PRPF8, ATXN2, NOS3, TP53BP2, COL5A1, BEST1, BIRC6, SOD2, ABCC5, GALC, CYP46A1, MTHFR, SMOC2, CHEK2, CAV2, MMP7, VAV2, PLEKHA7, RPGRIP1, LOXL1, TXNRD2, FNDC3B, BDNF, PITX2, OPA1, MFN2, FBN1, EDNRA, HGF, CAV1, PARL, PDIA5
